Source: Rummagene, which extracts columns of genes from supplementary tables. Genes are given as human symbols even where the study used another organism, and not in the table's order.

Genes (5): DNAJC19, FXN, HADHA, POLG, SCO2
Column: v1.xml-Table_1-Target

Paper: PMC9668541
